Paper: PMC7011231
Source: Rummagene, which extracts columns of genes from supplementary tables. Genes are given as human symbols even where the study used another organism, and not in the table's order.

Column: 13059_2020_1936_MOESM2_ESM.xlsx-Sheet1-GENE_SYMBOL
Caption: G0 models. a Ki67 translatome level and flow cytometric quantification of G0/G1, S, and G**2**  Table S1. Related to main Figs. 1, 2, 3, 4, 5, 6, 7 and 8. RNAs up-regulated at the translatome level and their RO changes in G0 cells induced by SS or AraC
Genes (474): P2RX7, HPSE, RNF24, TMEM176A, GNPTG, TGFBR3, CMTM3, KIT, AGA, ITGB5, TCN1, ORAI3, SELPLG, TOX, CSF2RB, NDST2, TMEM14C, IGFBPL1, EFNA4, LY86, TPST1, HLA-DRB1, CLSTN2, ABHD4, GLIPR2, SULT1B1, ST8SIA6, SH3BP5, CTSO, PIGZ, CHID1, SERPINF1, TMEM154, IGSF6, OTUD1, CCL2, CD93, TNFSF10, CPD, TEAD3, SERPING1, SGCB, MPEG1, CD300A, C2, LYST, AJAP1, DKK2, CSTA, TARP, DRAM2, FURIN, GRINA, CCL23, EDEM2, METTL9, MKNK2, TMEM156, SMPDL3A, CACNA2D4, CANT1, GLIPR1, GAB2, IFITM3, SECTM1, CTSF, INSR, LILRB1, SCPEP1, SIGLEC12, CD300C, RRAGD, SUSD3, GCNT1, CTSA, IL17RA, ULBP1, MMP14, ADAM9, OR1F1, PIGT, HLA-B, SLC2A10, ASAH1, MAN1A1, FMNL1, PRR13, B4GALT3, IDUA, CD209, TMEM106A, EDEM1, ITFG1, MBD5, B4GALT1, ERN1, HEXA, FOLR2, CLEC12A, CD33, NPC1, TNFRSF11A, PLAU, TPP1, LDLR, TNFAIP3, TCTN1, TIMP2, TMEM87B, CXCR4, ZFP36, DLL1, TGFB1I1, MAP3K8, CA11, HLA-DMA, PGAP2, SLC44A2, QPCTL, ERMAP, FGL2, PPARD, SLC9A7, VAT1L, PITPNC1, METRNL, S100A12, BCAM, IL1RN, KDELR3, CXCL10, ULBP3, ITM2C, CXCL11, FHL3, HLA-DMB, SHISA4, S100A10, CSGALNACT2, TIMP3, DSC3, RECK, ADAM17, PLAUR, DTX4, SIGLEC6, CD55, S100A8, RASSF4, SLC25A16, MOXD1, SNN, DPP4, HLA-DRB4, PLA2G15, IL13RA1, ADAM10, ST3GAL2, LIPH, SLC37A2, CD44, CD244, LST1, CALHM2, ARSA, PECAM1, SLC35A5, ARRB2, MAD1L1, TSPAN2, ENPP4, CD47, KDM6B, DLL4, GPR183, PLXNB2, TYROBP, MYL9, SYNGR1, MR1, ADAMTS2, HLA-DRB3, KLF7, AMFR, TCTN3, PROS1, TM2D1, FEZ1, LILRB2, PIK3R5, ANTXR2, MARVELD1, SRD5A3, RNF44, SLC17A5, GNS, CA5B, LILRA1, CRTAP, GPC3, PIGS, IFITM1, PLEKHO1, RXFP1, TCTN2, PLBD2, CNNM4, IL23A, NRM, LPCAT3, RRAS, ST6GALNAC2, AOAH, CD109, SGPP1, HLA-A, MANSC1, TIMP1, SNAI1, TMC8, PPP1R15A, GAS7, CYBRD1, CD180, RAB27B, HEG1, MPPE1, MAML2, CD52, KLF2, TMEM150B, CD59, HSPG2, PTTG1IP, FUCA1, CXCR3, SLC35B2, IL10RA, ATP2B4, WBP2, ECM1, HLA-E, CACNB4, MS4A4E, TNF, LPAR1, PTGER4, PTPRC, ST3GAL1, C19orf25, GRN, HCST, CD83, PRNP, ZDHHC18, SMAGP, UBE2L6, HIPK2, FKBP9, BST1, TUBG2, ZNF385A, LPAR4, CASS4, ANPEP, CDA, LIPN, CD37, MFSD6, IGFBP4, SIGLEC1, CYP2S1, MAP1LC3A, TP53INP1, TMEM106B, CDS2, TNFSF13B, CYP2B6, C19orf38, TXNDC16, UTS2, ATP6AP2, TMEM176B, CFP, HLA-C, ABCA1, PTX3, HEXB, FCER2, IRF2BP2, NT5E, LPAR5, SPI1, TGFBR2, LTBR, AGRN, GRPR, SLC43A2, C1orf162, RNASE6, P2RX4, STXBP1, EMP3, GPR137B, CD68, AXL, ADORA2B, TMEM127, PDCD1LG2, ENTPD1, F11R, CSF3R, GBP2, RGS19, DNAJC5B, SLC29A3, TMEM170A, RTN2, TOR2A, ATRN, PTAFR, NID1, CKAP4, CIDEB, CYBB, FZD2, ERLEC1, SERINC2, NEO1, TP53INP2, SEZ6L2, LY6E, UST, FCGR2A, LRFN1, TNFRSF1A, CTBS, EVI2A, F3, GAA, CST7, QPCT, SLC9A8, FYN, CTSB, EMP2, GPA33, TMEM59, TAPBP, SIGLEC14, ICAM2, KIAA0319L, OAS1, MYO1G, A2M, VAMP3, TRIB3, JUND, NRP1, DDIT4, CTSW, INSIG1, RNF125, CD40, FADS2, TMEM63A, IFI30, CD53, TSPY2, PTPRJ, TMT1A, RNFT1, PGAP3, SCD, CNTN4, RNASE3, P2RX1, TNKS, ARSD, SV2A, BTG2, CCL5, SDC3, RAB37, SAT1, HVCN1, LILRA2, CD74, AIF1, CX3CR1, MEGF10, CDH24, SPPL3, NAIP, PTGS1, PLXND1, LOC730098, IFI6, KCNQ1, BLOC1S2, SLCO4C1, RASGRP4, CD99, ITGAX, AGTRAP, CHST14, IL12RB1, CD84, HLA-DRB5, VAMP4, RNF13, RGS2, CLN5, OAS2, IGF2R, CLDND1, LRRC4B, IL6ST, CLEC11A, LRRC25, YPEL3, DRAM1, GEM, HFE, SLC35A4, LRP10, MAN2B2, FRRS1, NEU1, VEGFA, CEACAM6, NKG7, IL2RG, IGFBP7, CD276, MEGF9, CTSD, AZU1, CSF2RA, SORT1, TGFBR1, TWSG1, PPDPF, NMB, XYLT1, TBXA2R, LAMP1, WDTC1, FCER1G, MXRA7, MAN2B1, AVPR1B, RAB7B, CTSS, SDC4, PLBD1, MBOAT7, MUC1, CFD, ATP6V0A1, SIAE, CD46, PRDM1, CCL22, HBEGF, SLAMF6, DENND5A, ATP6AP1, AGPAT1, MS4A4A, RELL1, RET, PSAP, HGSNAT

Column: 13059_2020_1936_MOESM3_ESM.xlsx-Sheet1-Gene_symbol
Caption: mRNAs with structured 5′UTRs are highly translated in G0 cells (Additional file 1: Figure S**3**)  Table S2. Related to main Figs. 1, 2, 3, 4, 5, 6, 7 and 8. RNAs bearing AU-rich elements (AREs) and up-regulated at the translatome level in G0 cells induced by SS or AraC
Genes (139): RGS2, RAB27B, RNF130, GCNT1, CTSH, AMFR, TNFSF13B, FCGR2A, PTX3, RNF24, MAN1A1, GNS, MAML2, CD55, LNPEP, INSIG1, TMT1A, RRAGD, EDEM1, PLAU, C5orf15, LAMP2, NOMO1, GALNT1, MOXD1, RXFP1, CD46, CDS2, ENTPD1, OTUD1, TNF, CHST12, INSR, PTPN14, CTBS, MPEG1, AGPAT1, STXBP1, CTSO, IL13RA1, CCL2, MEGF9, SV2A, TNFSF10, PLAUR, GAB2, TNFRSF11A, YPEL2, CD109, IGSF8, DENND5A, TIMP2, LDLR, TGFBR3, PPP1R15A, TNFAIP3, SULT1B1, VEGFA, IL10RA, CD44, SIRPB1, SRD5A3, ITFG1, SGCB, PTPRE, MBD5, ZFP36, ADAM9, IGFBP7, SIAE, KLF7, HIPK2, CCL3L3, CLCN6, OAS2, PITPNC1, PTGS1, RASGRP4, CACNB4, IFIT1, TMEM127, THBD, HLA-A, CD300A, ST3GAL1, DUSP8, LSM3, IL6ST, TMEM106A, TXNDC16, CSF2RA, FGL2, TNFRSF10B, SLCO4C1, MBD6, CREBL2, UGCG, KDM6B, UST, GNG7, SERINC1, PTGER4, B4GALT3, CD180, TMEM170A, C3orf80, CRTAP, ENPP4, CASS4, HPSE, CST3, ST3GAL2, SLC49A4, TOX, TMEM154, ZDHHC18, ERN1, FZD7, CD47, MFSD6, XYLT1, ULBP1, TWSG1, RAB37, TPST1, CYBB, CXCR4, HEG1, F3, MAN2A2, CCL3L1, EVI2A, APOL6, MMGT1, TP53INP1, SNAI1, MR1, NID1, GLIPR1

Column: 13059_2020_1936_MOESM3_ESM.xlsx-Sheet1-Ensemble_Gene_ID
Genes (136): GNS, SIAE, PITPNC1, CYBB, IGFBP7, F3, EVI2A, SLC49A4, MBD6, SLCO4C1, TNFSF10, CD47, ERN1, HEG1, TMEM106A, CD180, MOXD1, THBD, SULT1B1, YPEL2, MMGT1, STXBP1, CLCN6, TNFSF13B, ST3GAL2, CD300A, KLF7, MAML2, MR1, GAB2, TIMP2, NID1, IL6ST, UST, SRD5A3, CDS2, AGPAT1, CXCR4, ENPP4, LDLR, TNFRSF11A, NOMO1, CHST12, PPP1R15A, ULBP1, CASS4, CREBL2, ZDHHC18, LAMP2, CTSH, PTGS1, MEGF9, TMT1A, B4GALT3, XYLT1, CD44, CST3, CACNB4, RRAGD, IL13RA1, ITFG1, PTX3, PTPN14, SNAI1, CSF2RA, PLAU, CCL3L3, IFIT1, GNG7, RNF24, CCL2, GLIPR1, FZD7, GCNT1, ST3GAL1, IGSF8, PTGER4, TNFAIP3, OTUD1, UGCG, RASGRP4, RAB37, DUSP8, RAB27B, ZFP36, FCGR2A, SGCB, PTPRE, CTBS, TMEM170A, TGFBR3, INSIG1, MPEG1, CD109, PLAUR, AMFR, TMEM127, TPST1, TNFRSF10B, RGS2, OAS2, CD55, EDEM1, DENND5A, SIRPB1, MBD5, KDM6B, HPSE, MAN1A1, ENTPD1, TXNDC16, C5orf15, VEGFA, RNF130, CRTAP, SERINC1, TP53INP1, ADAM9, MFSD6, TWSG1, CD46, IL10RA, GALNT1, TMEM154, TOX, LNPEP, RXFP1, APOL6, MAN2A2, LSM3, CTSO, C3orf80, INSR, SV2A, HIPK2, FGL2
